Paper: PMC9738458
Source: Rummagene, which extracts columns of genes from supplementary tables. Genes are given as human symbols even where the study used another organism, and not in the table's order.

Column: ijms-23-14535.nxml--Target_ID
Caption: ranging from likely pathogenic [21,22,23,24] to likely benign (https://varsome.com/variant/hg38/TINF2%20S245Y?annotation-mode=germline; accessed on 14 February 2022). **Table 3**  Coverage rate of all genes included in the next-generation sequencing (NGS) panelNRASPIK3CDPIK3R1PRKCDRAB27ARAC2RPL11RPL26RPL35ARPL5RPS10RPS17RPS19RPS24RPS26RPS7RTEL1 *SBDSSLC37A4TAZTERT *TINF2 *TNFRSF13BTNFRSF13CUSB1VPS13BVPS45WASWRAP53*
Genes (24): CD40LG, FAS, CTLA4, CXCR4, ITK, GFI1, CASP8, CARD11, CASP10, LYST, LRBA, AP3B1, LAMTOR2, MAGT1, CD40, FASLG, CD19, JAGN1, FADD, HAX1, ELANE, CSF3R, G6PC1, KRAS

Column: ijms-23-14535.nxml--Target_ID_1
Genes (24): PRKCD, USB1, RPL5, SBDS, WAS, RPS26, TNFRSF13B, PIK3CD, RPL35A, RPL26, VPS13B, RPS24, RPS10, TNFRSF13C, RPS19, SLC37A4, RAC2, NRAS, VPS45, RAB27A, RPS7, PIK3R1, RPL11, RPS17
